Gene lists read by software from the paper's tables and supplementary files (Rummagene). Names were converted to human gene symbols, whatever the organism studied; row order is not kept.

Genes (8): SLC25A32, CDKN2A, PEMT, CUBN, ADA, DNMT3A, MTHFD1, GART
Column: v1.xml-Table_1-The_Name_of_Gene

Genes (6): RET, PROKR1, PROK1, ASCL1, PHOX2B, HOXB5
Column: v1.xml-Table_2-The_Name_of_Gene

Paper: PMC4189986
